Paper: PMC6839455
Source: Rummagene, which extracts columns of genes from supplementary tables. Genes are given as human symbols even where the study used another organism, and not in the table's order.

Column: jad-72-jad181171.nxml--Gene_names
Caption: (KEGG) databases (http://www.genome.jp/kegg/pathway.html) using a pathway enrichment tool, KEGG orthology-based annotation system (KOBAS) version **3**  Kyoto Encyclopedia of Genes and Genomes (KEGG) pathway enrichment for the differentially expressed proteins from AβPP/PS1 transgenic mice treated with tocotrienol-rich fraction (Tg-TRF) compared with the vehicle control group, AβPP/PS1 transgenic mice treated with palm oil stripped of vitamin E (Tg-PO) using KOBAS. The pathways are arranged according to the number of differentially expressed proteins in each pathway. Only the top five enriched pathways (p < 0.05) are listed. ↓ represents significantly downregulated (p < 0.05) protein. ↑ represents significantly upregulated (p < 0.05) proteinALDOAMTND4NOS1NDUFV1EPRSDGKZATP6V1B2PHGDHPLCB1ALDH1B1NDUFS2NDUFA12RPN1MTCO1PFASACLYAK5ATP5BPGLSNDUFB10MPIALDH1A1ABATGLUD1PLCH2GPX1DLG4GRM5DCTN1VDAC3APPCKMT1NDUFB3PDXKIDH2GOT2DHODHGAPDHAKR1A1PSMD13PSMB5HMGCL
Genes (41): ABAT, ACLY, AK5, AKR1A1, ALDH1A1, ALDH1B1, ALDOA, APP, ATP5F1B, ATP6V1B2, DCTN1, DGKZ, DHODH, DLG4, EPRS1, GAPDH, GLUD1, GOT2, GPX1, GRM5, HMGCL, IDH2, MPI, MT-CO1, MT-ND4, NDUFA12, NDUFB10, NDUFB3, NDUFS2, NDUFV1, NOS1, PDXK, PFAS, PGLS, PHGDH, PLCB1, PLCH2, PSMB5, PSMD13, RPN1, VDAC3
